Paper: PMC11433896
Gene lists read by software from the paper's tables and supplementary files (Rummagene). Names were converted to human gene symbols, whatever the organism studied; row order is not kept.

Column: NRR-20-646.nxml-Table_2-Host_gene
Genes (15): ABCA7, C9orf72, DAGLB, GOLGA8A, HTT, NCOR1, NDUFAF2, PPP3CA, PSEN2, RFC1, RNPC3, TAF1, TBP, WDR7, ZNF609
